Source: Rummagene, which extracts columns of genes from supplementary tables. Genes are given as human symbols even where the study used another organism, and not in the table's order.

Genes (22): ELOC, ACAT1, TRIM28, HPSE, ATG9A, HAND2, DPP7, GNAQ, MAP4, TRPC4, NLGN3, APC, ABCB8, RAN, NPTXR, MLEC, CDV3, THOP1, UBA3, FLNC, IVD, PPME1
Column: 41398_2021_1389_MOESM1_ESM.xlsx-for_heat_map-Unnamed_2
Caption: the beneficial effects of PBM. The mass spectrometry results were listed in Supplementary Table **1**  Supplementary table 1

Paper: PMC8099909
